Paper: PMC7289806
Gene lists read by software from the paper's tables and supplementary files (Rummagene). Names were converted to human gene symbols, whatever the organism studied; row order is not kept.

Column: 41419_2020_2666_MOESM2_ESM.docx-2-Table_S3_348_differentially_expressed_genes
Caption: underwent hysteroscopy adhesiolysis at the Affiliated Drum Tower Hospital of Nanjing University from January 20**1**  Supplementary figure legends and Tables
Genes (133): ADH1C, ALCAM, ALG9, ANAPC10, ANKUB1, AZIN2, BAZ2B, BLCAP, BLOC1S2, C4B, C6, CAPN7, CAPN8, CBLN3, CC2D1B, CCRL2, CDK20, CEP70, CKMT1A, CKMT1B, CLCA4, CYP51A1, DLG2, DMXL1, DRC3, DUSP4, EDEM3, EDN2, EFCAB7, EIF3E, ENTPD8, ERC2, ERCC5, FAM133B, FASTKD1, FERRY3, FOXF1, FUT6, GCN1, GJB4, GLO1, GRHL3, GTPBP3, HACL1, HADHA, IFRD1, IL17RE, IL18, IMMT, JKAMP, KIF5B, KLK12, KNTC1, KRT18, LY6D, LY6G5B, MAFA, MAP4K5, MGAT5B, MORN2, MRPL27, MRPL30, MRPL35, MRPL9, MTM1, NAP1L1, NAT1, NBEAL1, NCAPG, NECTIN1, NGLY1, NMD3, NME9, NOXRED1, NR4A3, NUDT1, PDE7A, PDZD7, PHACTR3, PLA2G7, POU2F3, PPIL3, PPP5C, PTPN22, PUS10, RAB10, RAB35, RAB7B, RAET1L, RGS20, RIMOC1, RTRAF, RUBCN, SCN8A, SERPINB2, SERPINB5, SLC25A24, SLC35D1, SNAI1, SNAPC1, SNX16, SPC25, SPDL1, SPMIP5, SRP19, STAM, STRADA, SUCLG1, TANGO2, TIGAR, TMEM88, TP63, TRIM65, TSGA10, TSNAX, TTC17, TXN2, TXNDC9, ULBP2, UNC13D, VCPIP1, VILL, VN1R1, VPS52, WFDC12, YIPF3, ZMYM1, ZMYM5, ZNF134, ZNF28, ZNF350, ZNF808, ZNF880

Column: 41419_2020_2666_MOESM2_ESM.docx-2-Table_S3_348_differentially_expressed_genes_3
Caption: underwent hysteroscopy adhesiolysis at the Affiliated Drum Tower Hospital of Nanjing University from January 20**1**  Supplementary figure legends and Tables
Genes (190): AADAT, ABCB10, ABCB9, ABR, ACKR3, ADO, AKR1B1, ALKBH2, ANGEL1, ANKRD35, ANKRD44, ARHGAP26, ARL14EP, ARL15, ATP6V0A2, ATP6V1G1, BMP6, BSDC1, CASC3, CBX2, CD83, CDAN1, CDK5R1, CDKL3, CEBPB, CENPP, CFAP126, CGRRF1, CIAO2A, CISD2, CLP1, CRLS1, DAPK2, DDX50, DPH5, DUSP22, DYNC1LI1, E2F1, ELMOD3, ELP2, EME1, EN2, ETFBKMT, ETNK1, FAM89A, FIGNL1, FLACC1, FRAT1, FXN, GID4, GIGYF1, GIT1, GLG1, GLOD5, GOLGA4, GPR141, GPRIN1, GTF2IRD2, HLA-DQA1, HSPBAP1, HYKK, ICAM1, IKZF3, INSR, IPO13, IQCB1, ISY1, ITPKC, ITPRIP, JPH1, KANSL1, KBTBD4, KCNJ14, KLHL23, KRI1, L3MBTL2, LIN37, LMAN2L, LRRC27, LYSMD1, LZTFL1, MAFG, MAML3, MARS2, MCRS1, MED28, MISP3, MMACHC, MOCS1, MTHFSD, MTRFR, MVB12B, MYBL1, NACAD, NDE1, NME7, NPHP4, NUP133, PANO1, PARP1, PASK, PCGF6, PCID2, PDE4A, PDSS2, PEPD, PHETA2, PIK3CA, PNP, POLE2, PRDM4, PREP, PRRC2A, PSIP1, PXYLP1, RAB12, RAD54L2, RARRES1, RBM18, RERE, RGS6, RIN3, RPS6KL1, RUNX3, SEC61A2, SEH1L, SFXN4, SH3BP2, SHPRH, SLC15A4, SLC25A11, SLC27A2, SLC28A3, SLC29A3, SLC43A3, SLC46A3, SNRNP48, SNRPB, SNX10, SOCS7, SPATS2, SPIN4, SPX, SRSF4, SUPV3L1, SYNGR3, TAS2R43, TBC1D25, TEAD2, TESMIN, TEX101, TFRC, TJAP1, TMEM81, TNFRSF1B, TNS3, TOP1MT, TP73, TRIM39, TRIM45, TRMT1, TTC21A, TTC39C, TTI1, TUBD1, TWNK, UBE2V2, UBL4A, UCK2, ULK2, UNG, WDR48, WNT3, XPO5, XRCC3, YPEL2, ZKSCAN7, ZNF16, ZNF180, ZNF22, ZNF239, ZNF304, ZNF483, ZNF490, ZNF518B, ZNF717, ZNF747, ZNF778, ZNF829, ZXDA
